Paper: PMC6702140 (part 1 of 2)
Gene lists read by software from the paper's tables and supplementary files (Rummagene). Names were converted to human gene symbols, whatever the organism studied; row order is not kept.

Column: mmc4.xlsx-Actin_filament_based_process-GO_ACTIN_FILAMENT_BASED_PROCESS_genes_list
Caption: energy metabolism, including those of glycolysis, tricarboxylic acid (TCA) cycle, and mitochondria (Figure 2B; **Table S5**)  Table S5. List of Genes in Gene Ontology Terms Related to Processes Up- and Downregulated in Skeletal Muscle Biopsies upon NR Supplementation (N = 12), Related to Figure 2
Genes (447): AMOT, FAT1, FGF12, KCNE1, SPTBN5, NF1, ADD2, CAPZB, TRIM32, MYOZ1, MYO1E, LIMK1, STRIP1, FSCN2, PDPK1, MYH10, TRPV4, MYH2, GJA5, SPTAN1, TLN1, RHOJ, DTNBP1, KRT8, PDXP, NF2, MYBPC1, KLHL1, NUP155, PAK1, MYBPC2, LIMCH1, INF2, FLNB, MICAL3, CFL1, LMOD3, TRIM27, CYTH2, ACTN4, MYO7A, EPB41L4B, LDB3, IKBKB, CTTN, CNN1, KIF23, ARHGEF11, ESPN, DLG1, FSCN1, ARPC4, SHTN1, SIPA1L1, FGD4, SCN4B, CAPN10, S100A9, ARPC1A, FMN2, CORO1B, TNNT1, MYH7, INPPL1, PLEK, ITGB1, CAV3, TNNT2, PDGFRA, GJC1, PREX1, MYBPC3, KCNQ1, BCAR1, GJA1, PDCD10, CAP1, CORO1A, VIL1, OBSCN, TTC17, COBLL1, PIP5K1C, LLGL2, RHOU, TNNC2, DMD, CAPN3, ACTC1, CACNA1C, PRKCI, PLS1, SPIRE2, S1PR1, CORO1C, NISCH, CACNA2D1, ITGB5, DIAPH3, MKLN1, FLII, SRC, WASF2, TPM2, FLNA, PFN2, SWAP70, TNNI2, MYO1B, MTSS1, ALDOA, BCL2, BIN3, SCIN, SELE, MYL4, ARPC1B, ACTR2, TCAP, FSCN3, VASP, EPS8, TNFAIP1, CXADR, WASF1, CARMIL1, FMNL3, RACGAP1, PTPN1, PALLD, FMN1, NKX2-5, FGD3, PRKAR1A, SSH2, RHOQ, TNF, PPP1R9A, TNNT3, ROCK2, CTNNA1, EPB41, CSRP3, F11R, SCN3B, ACTR3B, IQGAP2, ARPC3, ANG, RUFY3, CCKAR, AIF1, TMOD3, FHOD3, FHL3, CDC42BPA, TMOD1, NHERF1, FER, ARHGAP6, CALR, ARHGEF2, ANK2, SYNE2, PACSIN1, ACTR3, TNXB, XIRP1, PARVB, CORO2A, AQP1, BAIAP2L1, IQSEC1, ACTN1, WDR1, EVL, KRAS, MYH14, SRGAP2, ADD1, GHSR, SPIRE1, RHOD, LURAP1, EZR, TTN, MAGEL2, NEB, MYL6, EPB41L3, MOB2, COBL, PDGFA, TNIK, LCP1, CAVIN3, CRHR2, KLHL41, MEF2A, ABI1, GSN, INSRR, SSH1, PFN1, NEDD9, NCK2, SORBS3, CASQ2, MYL2, KLHL17, LIMA1, KRT19, CAMK2D, PPP1R9B, NCKAP1L, XIRP2, CCL11, SHROOM2, FGD6, TRIOBP, MINK1, LMOD2, TAOK2, RAC1, ARF1, TMOD2, PKP2, SHROOM1, MSRB2, MYPN, KIT, PIP5K1A, RFLNA, FOXJ1, PLA2G1B, HCLS1, SORBS1, CACNB2, FRMD6, PFN3, MAD2L2, TMSB4X, RAN, KCNJ2, MYH11, FGF7, SDAD1, SHROOM4, ROCK1, HSP90B1, PROX1, SNTA1, ABLIM3, RHOG, PTK7, ATXN3, DLC1, RND3, FGD1, MYO18A, PRKG1, TMSB4Y, FMNL2, CXCL1, PDLIM3, TMOD4, WHAMM, SDCBP, PLEK2, EHD2, TRPM7, MARCKS, GAS2L3, ABR, PRKCZ, ARF6, DIAPH1, TNNC1, ACTA1, ERMN, FGF10, DOCK2, TPM3, PAFAH1B1, CFLAR, PHACTR1, PDLIM7, NPHP4, MYH8, NEBL, MYO5A, RFLNB, PARVG, ACTN3, ARPC5, EMP2, INPP5K, TMSB15B, SLC9A1, BCR, FRYL, ARPC2, TPM1, TPM4, GPR65, TNNI3, MYL1, SORBS2, RYR2, ABLIM2, SCN2B, CNN2, PACSIN2, CNN3, CLRN1, NPHS2, MYO6, ADRA2A, DSTN, CORO7, ARHGEF18, FMNL1, KCNE5, RAP2A, SPTA1, ALKBH4, ARHGEF17, MICAL1, PARVA, DAAM2, ANKRD1, CDC42EP2, MICAL2, SRF, FRY, KCNE2, DBN1, WASL, KCTD13, BAIAP2L2, CDC42BPG, GHRL, ARPC5L, CDC42, IQSEC3, MICALL2, OPHN1, MYH9, ABL1, RICTOR, ARHGAP26, BRK1, RAB13, RHOF, RND1, ARFIP2, WAS, S1PR2, FGD5, DMTN, CFL2, ITPKA, PDGFRB, SUN2, KPTN, ELMO1, ACTR3C, PPARGC1B, NEDD4L, MYH3, DNAJB6, TMSB10, CORO2B, SCN1B, IQSEC2, RAC3, ARAP1, WASHC1, TMSB15A, MAP3K19, LMOD1, SCN5A, MYH4, FNBP1L, SIX4, SHC1, CUL3, NCK1, DIAPH2, NPHP1, LLGL1, DPYSL3, CORO6, BCL6, CARMIL2, ARRB1, FGD2, RHOA, WIPF1, ANXA1, JMY, MYLK3, RAC2, MYH6, CDC42BPB, CASQ1, DAAM1, WASF3, TNNI1, KCNH2, FARP2, TRIP10, NUAK2, MYO9B, ZYX, MSRB1, WIPF3, EPB41L2, ANTXR1, MRAS, BRSK2, RALA, DYNLL1, BMP10, ABI2, EPB41L1, PHACTR4, ACTN2, WIPF2, PAWR, EPB41L5, KCNA5, JAK2, ARHGEF5, VIM, CDK5, PTK2B, MYL6B, BAIAP2, GPD1L, CATIP, TESK2, DES, ATP2C1, ACTG1, OBSL1, MYL3

Column: mmc4.xlsx-Cell_motility-GO_CELL_MOTILITY_genes_list
Genes (831): CELF3, CCL19, DEPDC1B, LAMB1, TBX1, DRGX, THBS4, SPAG16, TNFSF12, VEGFA, GFRA3, CCN2, DCDC2, DCLK1, AGTR1, MIF, ELANE, SLC22A16, HGF, NR4A2, SLC7A11, MYO18A, SYNE2, SOS1, ITGA3, EPS8, JAML, SCARB1, COL5A1, THBD, RERE, RHOG, PSG2, TWIST1, TBXT, TTLL5, LYN, SOCS7, NEUROD4, EGFR, PARVA, SEMA3D, CXADR, LURAP1, DNAH6, ARC, SOX8, EMX2, PTP4A3, CCDC40, S100A2, CXCL8, PROCR, CXCL3, GP6, RASGEF1A, L1CAM, ITGA4, HTR2B, PTPRC, TUBB2B, PTK6, DNER, CDC42, CCL3, CDK5R1, PIK3CB, SAA4, BIN3, HES1, MBOAT7, CDH13, ARHGEF16, FUT7, IL6, GBF1, RSPH9, BRAT1, COL1A1, PEX7, PTPRF, CSPG4, ITGB4, ASCL1, DRD1, PRKCQ, THBS1, GOLPH3, CCDC39, HOXA5, ZRANB1, POMK, NOTCH1, RBFOX2, CXCR1, SORBS2, PTPRO, BCAR1, MEF2C, PDPK1, SSTR4, MYH9, FMNL3, NDRG4, SEMA3C, DNAI1, AKAP4, ELP3, GSK3B, CCL8, CD44, JAM3, CARMIL1, PIK3R2, EPB41L5, SMCP, PRSS3, RFX3, IER2, SLC16A1, CD244, SNAI2, SLIT2, SATB2, PIK3R1, MAG, PDGFB, FGR, NAV1, ILK, CCL3L3, CDK1, HAND2, DNAH1, SH3KBP1, TRPM4, SDC4, NDNF, PLEKHG5, NTN1, ITGAV, CD63, SHTN1, ITGA6, TGFBR1, GLG1, WNT11, CCR1, TEK, CAP1, CCL21, CEACAM8, CXCR3, EFNB1, NDE1, CEACAM6, STAT1, PML, FOXC1, SLC7A5, SELE, GRB2, RTN4, PDPN, LCK, ARL13B, FUT8, BRK1, NPHP4, LIMD1, SRGAP2, ITGA1, GPM6A, JAK3, PLD2, LRRK2, PSTPIP2, USP24, NRCAM, CD177, DOK2, BARHL2, FGF10, AMOTL1, PODXL2, PKN1, CXCL5, SLC16A3, CXCL9, VCAM1, TNFRSF12A, CATSPER4, CCL7, C5, CTTN, NOS3, C5AR1, PLTP, SELL, TNK2, PAX6, CXCL6, FOXN1, EPHB4, CD84, CTNNA2, CD2, ABI2, YWHAE, CCL5, KDR, LHX6, FAP, SLIRP, ASTN1, PHACTR1, TEKT3, PROC, GAPDHS, ERG, PDILT, YES1, SPATA13, SBDS, EFHC1, DGKZ, PROX1, BAX, CATSPERD, PDE4B, TIAM1, SCG2, TMEFF2, INSL6, SRGAP2C, APOA1, SIX2, GBX2, SAA1, AVL9, ITGAX, DPP4, SORD, FBXO45, NDEL1, SEMA4F, WNT5A, PDGFRA, PRPF40A, ING2, CXCL10, CDC42BPA, PLET1, SEMA3G, LPAR1, AJUBA, S100A9, PPIA, DNAH17, SEMA3B, SHROOM2, DBH, P2RY12, PPARD, RHOC, CEACAM1, NRP1, SDC3, SKI, SNAI1, VAX1, SPOCK1, CSK, NLRP10, GPC6, JAK1, NDN, NRAS, PEX13, SDC2, NKX2-3, DOCK1, DNAH8, DNAH11, CCR5, ATOH1, DOCK4, CAV1, DCHS1, PPP1R9B, IL17RC, MATN2, NTRK3, CCL22, CFAP54, LHX1, CRIPTO, MAPT, ARHGEF5, CDC42BPB, MARK1, MDK, CACNA1I, SEMA3F, CATSPER1, LEF1, ESAM, TYK2, FLNA, PLAT, SIX4, SEMA4C, BSG, BARHL1, CELSR1, JAK2, MATK, FGFR1, APOB, NME8, CHGA, NRTN, DOCK8, FFAR2, CDKL5, EPHA2, SDCBP, DRC4, WNT7A, ITGB2, TSPAN1, MYO1G, APC, SRPX2, PAXIP1, APC2, NR2E1, DAB2IP, CKLF, SEMA6C, TNR, CSF3R, PF4, PPBP, PRKCI, ADGRE2, SEMA4A, MDGA1, PHACTR4, NUP85, PIP5K1C, USP33, ELMO1, ANKS1A, ITGB1, ELMO3, DDR1, NRG3, EPHB1, DIXDC1, DRD2, EFNB2, STAT5B, CCL14, ASPM, ARRB2, TMEM18, CD34, ATP1B2, PLAU, GRB14, S100A12, TMEM201, ARTN, NCKAP1L, ANO6, PARP9, DNAAF2, SELP, CXCL16, TNFSF11, RAB1A, CATSPER3, ARSB, ARX, PTPN6, FER, FOLR1, DRC1, SACK1D, CORO1A, EDNRB, CCL28, UMOD, CCR4, AMOT, LTB4R2, IL16, RHOA, AAMP, PLD1, SIX1, FOXJ1, ANGPT1, CDH2, MESP1, CDK5R2, FGF13, CUL3, SOX10, CFAP46, IRAK4, CYP1B1, ITGB7, SDC1, NFATC2, CCN1, BAMBI, DCC, HCK, APBB2, S100A8, CENPV, PRKCD, ISL1, POU3F3, TYRO3, FERMT1, PPIL2, SEMA6B, KRAS, EFNA1, BBS4, ITGAM, VAV3, ZEB2, STARD13, IL12A, CCL17, ICAM1, SEMA7A, CD2AP, DNAAF4, CCL27, SLC7A7, EPHA4, TGFBR3, KCTD13, CCL16, CX3CR1, PLPP1, GIPC1, NRDC, LOXL2, NODAL, OVOL2, SMO, FSCN1, P2RY1, PDGFRB, DMRT1, EDN2, CCL25, MADCAM1, DAPK2, CXCL11, SEMA4D, CCDC141, ITGA2, APCDD1, TOR1A, XCL2, INTS13, PRKCZ, SOX18, CXCR2, CLRN1, DAB1, POFUT3, HMGB1, ITGA5, SELPLG, CARMIL2, CHL1, VANGL2, ARPC5, SLC3A2, SOX17, RAC1, PTPRK, NCK2, TGFB1, CX3CL1, TNFAIP1, ITGAL, PCM1, SHH, EDN3, H2BC1, PTK7, DDIT4, BIN2, ADAM8, FGF8, PLEKHO1, LRP5, MSX2, USP9Y, PIK3CA, NR4A1, SLC9C1, INPP5D, SLC7A10, PALLD, PLA2G1B, SEMA5B, RPS6KB1, GRB7, MERTK, HIF1A, PLPP3, GATA3, ADAM17, SIX3, ROPN1B, UNK, SYK, CD74, OLIG3, GREM1, SEMA6D, MIXL1, CCL20, B4GALT1, MMP14, VCAN, CXCL13, FYN, CCK, TEKT2, HOXB9, FGF2, FN1, EMP2, RAPGEF2, MMP1, GPLD1, NEURL1, WWC1, EPHA3, DNAAF11, SHC1, SLC9A1, ERBB4, ROCK1, ADGRG1, CD24, CD58, PODXL, ZFAND5, CCL4, PEAK1, VAV1, FOLR2, STRIP2, VAV2, PRM3, SRF, EGR3, GLI3, PDE4D, NR2F2, CCL18, ANXA1, NANOS1, DNAJA1, AIMP1, GATA2, PTK2, SFTPD, SLC7A6, PRKG1, ENG, ALKBH1, MITF, FZD3, ADGRL3, PTPN11, POPDC1, TAOK2, SCRIB, FAT1, MMP9, PREX1, MAP2K1, LBP, TNS3, CXCL1, ANG, OLR1, IL12B, ELMO2, WASF2, SEMA3E, TNFRSF11A, ASAP3, CORO1B, PLCG1, F2RL1, ARF4, EPHB3, MMP12, PDCD10, CXCL14, CD151, MSN, RIC8A, CCR2, BDKRB1, TLX3, JUP, USP9X, KRT2, MEGF8, TNS1, CXCL2, SETD2, DCX, FEZF1, SEMA3A, CCL13, ITGA11, ID1, SAA2, PKN3, SIRPA, SLC7A8, CEND1, DNAH5, PLXND1, ITGB1BP1, CORO1C, RAB13, NET1, SEMA6A, PSTPIP1, CCL23, PROS1, CCR7, PROP1, SEMA5A, CCDC88A, FAT2, ATP1B3, LAMC1, XCL1, SLIT3, NRG1, MARK2, PHOX2B, SIRPG, LAMA5, SDCCAG8, PAK5, BTG1, SPNS2, S100P, PLXNB1, CXCR4, GPR15, ATP1B1, ANGPT4, RET, ADAMTS12, FMNL1, DISC1, FLT1, NLRP12, F2, OGDH, DNAH3, SLC16A8, SCNN1B, CELSR3, SRMS, PF4V1, LDHC, NOX1, IL1B, STYK1, SLC26A8, PAFAH1B1, TMF1, PIK3CG, ATP5F1B, F11R, INPP5B, TBX5, CCKAR, FLRT3, HRAS, ACVR1, SEMA4B, AZU1, TBX20, BMERB1, SCYL3, IL6R, ADGRA2, SPN, PTEN, CER1, DDX4, FEZF2, IL17RA, TNN, POMGNT2, CDK5, TREM1, OPHN1, SLC7A9, KRT16, VIL1, VEGFC, SOX1, DNAH2, RHBDF1, CCL3L1, FCER1G, HEXB, TBX21, PSEN1, NKX2-1, CCL15, TNF, CTNNB1, CCL24, CD248, PRSS37, LCP1, PIP5K1A, CXCL12, COL1A2, ADCY3, KIAA0319, SGPL1, CALCA, CATSPER2, JAGN1, ARID5B, PTK2B, NCK1, CCL11, CCL4L2, TGFB2, ITGA9, PIK3CD, ATP1A4, WDPCP, IL10, CCL2, GDNF, PKN2, KITLG, FGFR4, DST, DPCD, CUZD1, TOP2B, LGALS3, IFNG, CNTN2, FOXB1, HRH1, EPHA8, CCL26, TSPO, SRC, RELN, SPEM1, DNAAF6, CCR6, SLIT1, ATP2B4, ACVRL1, PLXNB3, ZAP70, ANGPT2, TNP1, MYH10, JAM2, HTR6, POU3F2, CD48, POU4F1, EPX, RPS19, CTHRC1, ANLN, HSP90AA1, GAS6, HMGB2, PLXNA2, KIRREL3, KIT, S1PR1, ETS1, FGF19, NTRK2, DNAH7, GCNT1, PECAM1, HBEGF, SEMA4G, LEP, JMY, CD47, ITGB3, ROBO1, ENPEP, FOXE1, GJA1, LYST, AXL, EDN1, CCL1, GPX1, PITX2, PAK4, PGK2, PRKX

Column: mmc4.xlsx-Cell_adhesion-GO_BIOLOGICAL_CELL_ADHESION_genes_list
Genes (1025): PPFIA2, ACAN, CNTN2, ACTN2, B4GALT1, F2RL1, CRNN, MYL12A, EDA, BAX, FBLIM1, ARF6, PCDHGA11, COL4A6, PCDHGB1, CLSTN1, ITGB6, PCDHA1, CDH24, COL18A1, AXL, PTGER4, CD44, HES5, CD200, STAB2, CD2AP, CD1D, LPP, NCK1, CRTAM, JAG2, PLXNC1, CNTNAP3B, DSC1, CNTN4, PKN2, HSP90AB1, PERP, BRAF, NCR3, FKBP1A, PDZD2, PPP3CB, PCDHB10, RORC, CLEC7A, TCF7, PCDHGA7, IFNA6, PCDHAC2, ESAM, CDH5, ITPKB, KITLG, CD36, CD81, ACHE, ITGB3BP, LAMA2, ADGRG1, ROPN1B, PTPN22, HAS1, WNT3A, ARHGAP5, RPSA, CREBBP, NECTIN3, HAPLN2, RPS6, PRKX, MAFB, DST, CD1C, TENM2, EMILIN1, TNC, DDR2, ATG5, TREML2, CTPS1, COL5A1, EPHA8, MERTK, CLSTN2, ADGRV1, PSEN1, COL13A1, ATP2A2, PCDHGA1, GP9, HSPB1, NCK2, AKIP1, CLDN6, PKP3, CD226, ADAM9, LRRN2, BOC, CBLL1, SYMPK, RND3, CCL5, CLDN12, COL8A2, CLCA2, MEGF11, METAP1, NEO1, SIGLEC7, MAEA, SELE, RAB1A, ADGRL3, PIK3CB, BMX, SIGLEC1, VAMP3, CLDN18, TIMM10B, ACKR3, VTN, TNR, COL4A3, PCDHGA3, CSF3R, S100A8, PRPH2, EBI3, CDH12, HAS3, MTSS1, HMGB1, CTNNB1, PKD1, ANOS1, PAX1, FERMT1, ITGAL, CD6, TRIP6, TROAP, APBA1, CD300A, BATF, EZR, SCARB1, SMAGP, TNFSF4, LIMS2, AMIGO3, UMOD, RHOD, FADD, CLDN11, GAS6, STXBP1, SIRPG, CCR7, NTM, IGSF11, HSPD1, PPP3CA, CAMSAP3, CELSR3, EPCAM, PCDHA3, SELL, MSN, RC3H2, CCND3, PCDHB13, DNAJB6, NPNT, SPON2, LAT, APP, NPHP1, DSCAM, CHD7, PCDHGB5, ITGB2, TNF, CASS4, CDC42, TRPM7, ICOSLG, TGFBI, MUC16, ADAMTS13, DSG3, COL6A1, TLN1, CFDP1, PRLR, MICB, CEP41, ZAP70, MPZL2, WHAMM, STAT6, AOC3, CHST10, EPDR1, EPHB3, PTPN6, DSC3, PCDHGB6, SNED1, PCDH7, THEMIS, MALT1, SRPX2, TNIP1, SRC, HAPLN3, CDH16, MYBPH, CD96, CDHR2, ADGRE1, ERBIN, PTPN2, ITGA1, CLDN4, LILRB2, PCDHGC4, CDH20, CCL21, LAMC3, EPB41L5, SPECC1L, PCDHGA9, RAC2, SLC11A1, LRP6, MARCKS, CLDN19, NECTIN4, PCDHB14, LIG4, ARHGAP6, IGSF9B, LGALS7B, RC3H1, DOCK2, IRF1, SLA2, DLC1, SDK2, PXN, FZD5, NCSTN, RAC1, CDK6, CLDN2, FGA, CCL4, CCN1, CADM2, PTPRM, CD99, CD276, HLA-E, PCDHB9, PCDHGA12, NKX2-3, ICAM2, PODXL, CDH1, RAG1, BMP7, SUSD5, CSRP1, SEMA4D, CTNNAL1, CDON, JAM3, IFNA14, FREM3, ROBO2, SRCIN1, CTNNA3, IFNG, ATP1B2, FIBP, NEDD9, CLDN1, WNT7B, THBS4, ADAM17, TRO, ATP2C1, SORBS3, MPZL3, AZI2, PREX1, RAG2, LCP1, FLRT2, ANGPTL3, BCL2, ASTL, LILRB1, LAMA5, FOXF1, IL2, NRCAM, PCDHB5, CNTN6, FN1, PNN, PTPRK, PCDH17, INPPL1, CADM4, ZYX, CX3CL1, WNT4, PTPRC, SSPN, DCHS1, FERMT2, FZD7, VCAN, PSMB10, ITGB3, COL7A1, PCDHA6, CCL19, TINAGL1, PTPRS, FZD4, CBLN1, KIF14, S1PR1, ITGAE, TNXB, COL19A1, FREM1, DSC2, VWA2, CNTN3, PTPRT, ACTG1, APOA4, ITGA5, IFNB1, PCDHB1, RADIL, FGG, PATZ1, CD3D, ADAM8, LAMA1, CELSR2, DSG2, FER, RET, CD209, CLDN14, PCDHGA4, EPHA4, LAMA4, APBB1IP, B2M, RIPK3, FEZ1, LPXN, ITGA4, CDH11, IFNAR1, CDHR3, AIRE, GOLPH3, IL1RAPL1, SDC3, COL15A1, L1CAM, FAT4, HABP2, STK10, PCDHGA2, MICALL2, HEPACAM, RAB27A, HCK, PTPRF, LMLN, TSPAN32, SMAD3, BLOC1S4, TNFSF14, SORBS1, CDH9, CD63, PKHD1, ITGA10, COL6A5, UNC5D, SELPLG, SPON1, ZFP36L2, FGFRL1, SLC7A11, CDSN, ANTXR1, NUAK1, ENTPD1, NCAM1, PCDHB8, INS, EPHB4, CYP1B1, PCDHA10, TNFRSF4, FZD8, CDH8, IFNE, FNDC3A, PCDHA8, SDK1, PCDHGB2, GP1BB, KIT, ATP7A, TACSTD2, CDH13, IL12B, FBLN7, IL32, MKLN1, ISLR, ADAM2, F11R, CD3E, CDH26, PCDHB6, PCDHGA8, SPP1, FARP2, PPFIBP1, RELB, CD84, CLDN9, CIB1, PCDHA5, LAMB4, LFNG, MUC4, ACTN1, REG3A, NFASC, ITGB1BP1, ITGB5, IFNK, CDH15, THBS1, VCL, LEP, SVEP1, NT5E, GFUS, DEFB118, GRID2, IBSP, LRFN3, GRHL2, PIP5K1C, ITGA3, PKP1, EOMES, EMP2, SIGLEC9, FAT3, CTNNA2, SSX2IP, ZBTB1, SRPX, PTPRD, IFNA17, TMEM8B, CDHR5, PCDH11Y, IL1B, NRXN1, LY9, CNTNAP5, CD4, AJAP1, ADAM15, ITGA11, FOXP3, CELSR1, LGALS3BP, LOXL2, SLURP1, CD58, COMP, CD151, TESK2, THEMIS2, FLRT1, WAS, GLDN, CGREF1, CASK, DAB1, CDH23, CNTN5, CD72, AGGF1, CCR8, TTYH1, CSTA, FLNA, ASTN1, COL12A1, BCAR1, TOR1A, AMELX, LYPD3, CDHR1, COL16A1, CD28, CLDN17, NID1, ICOS, SIGLEC11, THBS3, MYBPC2, CD40LG, SIGLEC8, PCDH15, EGFL6, DSG4, TIAM1, EGR1, SPAM1, VAV1, SIGLEC10, CDH22, ABL2, CLDN10, DPT, DLG1, ICAM5, MYH9, CD9, SIGLEC12, PRKD2, RNASE10, OMG, TINAG, OTOA, MEGF10, NID2, IFNA4, CLDN23, TGFB1, ABL1, ICAM1, DCHS2, GATA3, BMP10, CLDN20, P2RY12, ENG, JAML, PCDH10, TNFAIP6, IZUMO1R, COL14A1, GPA33, IL7, CCL11, APLP1, BGLAP, RPL22, CDH7, ADGRE2, CDH18, MOG, SHH, VMP1, EGFR, TMEM47, EGFL7, PARVG, PVR, PCDH8, NLGN1, NME2, CLDN22, CDH4, NHEJ1, ROBO1, ITGB7, PCDHB7, SMAD6, HES1, ITGAM, COL6A6, CASP8, IFNW1, IGFALS, PCDH9, AMIGO1, CEACAM5, FGB, MPDZ, NLGN2, COL28A1, TGFB1I1, PTK7, MYL9, IL7R, CARD11, IL18R1, CD99L2, TEK, ACTN3, ITGB4, DSG1, SLAMF7, PLPP3, COL6A3, NCAN, PCDHGA10, RAP2B, FAP, CD34, CNTNAP1, MYH10, EFS, CDH19, PCDHA9, VNN1, COL3A1, PCDHB16, NLGN4X, LYPD5, DLL4, ZAN, CDK5R1, SYK, SIRPA, ITGAV, SCARF1, P2RX7, PCDHGB4, ZFP36L1, CHST4, FERMT3, CDH10, AATF, ARHGEF7, FAT1, PKP2, RIC8A, SIGLEC14, LAMB1, SLAMF6, EDIL3, ITGAX, PCDHB11, MAG, EFNB1, KIRREL3, BCAM, NLGN4Y, PGAP6, NRXN2, FPR2, STOML2, CD8A, JMJD6, ADAM23, PCDHA12, IFNA1, FUT7, IGSF9, SOX9, AMBP, SCRIB, PCDHGA6, VEZT, SORBS2, MYBPC3, STAB1, KIRREL2, ADGRL1, NLRC3, IFNA10, CLEC4A, TBX21, HBB, FLOT2, ADAM12, ITGA8, PCDHAC1, PDGFRA, PCDHB3, SGCE, EPHA1, HAPLN1, ITGB1, MCAM, CDH3, PPFIA1, OLFM4, CD7, KIRREL1, CCN4, TAOK2, PECAM1, SEMA5A, DDR1, PCDHA7, NCAM2, GATA1, IGFBP7, PARVB, CTTN, TSC1, NPHP4, SPG7, PKD1L1, PLA2G2D, CERCAM, SRGAP2, CTNNA1, COL5A3, ADAM22, PODXL2, EIF2AK4, PRKCE, DSP, ILK, OLR1, ID1, LGALS4, CCR1, IGSF5, ITGBL1, RSAD2, IZUMO1, ITGA2, MYBPC1, BCL2L11, IL15, CD33, DSCAML1, RELN, ITGA6, TNFSF8, MAGI1, JUP, FBLN5, CXCL12, NINJ2, PCDHB12, ITGB8, CLIC1, IFNA2, CD93, PCDHA11, SPOCK1, GP5, FOXN1, CUZD1, PCDHA2, JAM2, ANXA9, CLDN16, ANGPT1, FREM2, HAPLN4, NLGN3, ROM1, ADA, PKP4, TECTA, CD8B, PLEK, CORO1A, CLDN8, SRF, CNTN1, CTNND2, FAS, PSTPIP1, SPACA4, SIGLEC16, BTN3A1, CD22, CEL, PIK3CD, S100A9, KIF13B, DOCK8, VCAM1, THBS2, PCDH11X, IL6, PGM5, PCDHGB7, DGCR6, CEBPB, PCDH12, COL8A1, STAT5B, AMTN, ITGA7, DNAJA3, CLEC4E, PCDH20, PLEKHA7, IL23A, RHOH, FLRT3, CDH2, EMILIN2, GP1BA, PTPRU, CD47, PCDHB4, STRC, MADCAM1, AIMP1, CNTNAP2, PCDHA4, VWF, CLEC4M, SIGLEC6, SP3, PEAK1, RCC2, OPCML, CHL1, TPBG, IFNA13, MYO1G, ADGRB1, SATB1, LRRC15, ICAM4, CD24, NEGR1, GCNT1, BCAN, LAMC1, CNTNAP4, PRKDC, AJUBA, IFNA16, CD2, NECTIN2, TNFRSF12A, TIGIT, TYRO3, PCDH18, PCDHGC3, ZFPM1, IFNA21, LEF1, CDK5, NPHS1, CX3CR1, PPARD, GNE, PCDHGC5, CIMAP2, MSLN, CLEC4D, PARVA, SLAMF1, ARVCF, RAPGEF1, RIPK2, MFAP4, THY1, ALCAM, AZGP1, ACE2, CCN2, CLDN3, IFNA5, NPTN, PTK2B, CD80, LY6D, IRF4, VSIR, NINJ1, OMD, DPP4, CLDN15, CCR3, PCDHB2, MMP24, ROCK1, SELP, CNTNAP3, LAMB3, RHOB, CYFIP2, ITK, CCL2, LCK, APC, GLI3, BYSL, IL4, CDH6, CADM3, CADM1, PRKCA, PCDHA13, CLSTN3, CD74, PKNOX1, PCDHB15, DDOST, PIK3CG, FYN, CD86, CYP26B1, BCL3, DGCR2, PCDH1, CTNND1, PIP5K1A, CEACAM1, COL6A2, FCER1G, RUNX2, HSH2D, ATP1B1, PDPK1, LAMA3, POPDC1, RS1, CLDN7, EFNB2, SCARF2, NRXN3, ACTB, CCN5, CCN6, EFNA1, RORA, ELMO2, NKAP, JCAD, STK11, GNAS, IFNA8, ITGA2B, MMRN1, EPHB1, IFNA7, ICAM3, TLN2, CALCA, LAMB2, SPN, STXBP3, ANXA1, MFGE8, ADAMTS12, CDH17, ATP4B, NECTIN1, FAT2, ITGAD, EPHA2, WNT1, CRISP2, PCDHGB3, TNFSF18, CD3G, EPHA3, AMIGO2, AFDN, NRP2, LAMC2, CXADR, NEDD4, TNN, DLG5, FKBP1B, RGMB, MICA, SIGLEC5, CD164, LEPR, COL17A1, SEMA4A, PCDH19, CXCR3, LYVE1, SCN1B, CLDN5, DAG1, CDHR4, ELF4, HPSE, HOXD3, PDPN, ECM2, ITGA9, SHC1, LSAMP, BCL11B, PCDHGA5, POSTN, AMBN, NTN1, FOXP1, GPNMB, KIFC3, SOX4
